Gene lists read by software from the paper's tables and supplementary files (Rummagene). Names were converted to human gene symbols, whatever the organism studied; row order is not kept.

Genes (42): FAM50B, AGBL3, NAP1L5, PEG10, PLAGL1, MKRN3, LIN28B, L3MBTL1, ZDBF2, BLCAP, RB1, MCTS2, GET1, MCCC1, SNRPN, PDE4D, FAM20A, GLIS3, DIRAS3, MAGEL2, DNMT1, ZNF597, GNAS, SNURF, PEG3, ZFAT, NDN, ZC3H12C, INPP5F, IGF2R, TRAPPC9, DCAF10, RGMA, GRB10, N4BP2L1, MEST, ZNF396, ZNF331, SNU13, IGF1R, WDR27, HTR5A
Column: pgen.1004868.s006.xlsx-Table_S1-Name
Caption: DMRs hypermethylated in one gamete and hypomethylated in the other (Fig. 2A, B and **S1 Table**)  DNA methylation levels of imprinted DMRs. DMRs are classified into four groups: Maternal gDMRs; oocyte-specific methylated gDMRs with 35–65% methylation levels in blood cells, Paternal gDMRs; sperm-specific methylated gDMRs with 35–65% methylation levels in blood cells, Placenta-specific maternal gDMRs; maternal gDMRs maintained only in the placenta, Secondary DMRs; DMRs other than gDMRs. For secondary DMRs, neighboring gDMRs are indicated. While the ZC3H12C and LIN28B DMRs are classified as secondary DMRs, these may be placenta-specific maternal gDMRs (the methylation levels in oocytes were 76.0% and 77.4%, respectively).(XLSX)  Click here for additional data file

Paper: PMC4263407
